Paper: PMC11680854
Source: Rummagene, which extracts columns of genes from supplementary tables. Genes are given as human symbols even where the study used another organism, and not in the table's order.

Column: 41598_2024_Article_80648.nxml-Table_7-F
Genes (6): F8 F7 F11 F10 F12 F9
